Paper: PMC2973964
Gene lists read by software from the paper's tables and supplementary files (Rummagene). Names were converted to human gene symbols, whatever the organism studied; row order is not kept.

Column: 1471-2105-11-527.nxml--GENE_NAME
Caption: analysed genes/windows on each chromosome and this output is summarized in Tables 8 and **9**  QuTie Chromosome Output FileMIB2OR4G11PMMP23BMMP23ACDC2L2LOC440748NBPF20CCNL2OR4F29LOC440551LOC440552FAM87B
Genes (8): PUSL1, SCNN1D, B3GALT6, C1QTNF12, UBE2J2, ACAP3, TNFRSF4, SDF4

Column: 1471-2105-11-527.nxml--Gene
Genes (6): MIB2, CDK11A, NBPF20, CCNL2, OR4F29, MMP23B

Column: 1471-2105-11-527.nxml--Gene_Window
Genes (8): UBE2J2, B3GALT6, SCNN1D, SDF4, C1QTNF12, TNFRSF18, TTLL10, TNFRSF4
